Paper: PMC10917818
Gene lists read by software from the paper's tables and supplementary files (Rummagene). Names were converted to human gene symbols, whatever the organism studied; row order is not kept.

Column: 41467_2024_46396_MOESM4_ESM.xlsx-Supp_Data_8-Unnamed_1
Genes (1691): A2ML1 A3GALT2 ABCA1 ABCA10 ABCA9 ABCF2 ABHD16B ABHD18 ABI3 ABLIM2 ABR ABRAXAS2 ACACB ACAN ACKR3 ACLY ACP4 ACSF3 ACSM1 ACTB ACTRT2 ADA2 ADAM12 ADAMTS15 ADAMTS17 ADAMTS6 ADAMTS7 ADARB1 ADCY7 ADIPOR2 ADISSP ADNP2 ADPRHL1 ADRA1B ADRM1 AFF1 AHDC1 AICDA AIPL1 AK1 AKAP11 AKR1C2 AKR1D1 AKT1S1 ALDH18A1 ALDH1A3 ALPL ALX1 ALX4 AMOTL2 ANAPC16 ANAPC4 ANKH ANKRD1 ANKRD29 ANKS1A ANKUB1 ANO1 ANTXR1 ANXA2 AOPEP AP1B1 AP1M2 AP1S3 AP2A1 AP2A2 AP2S1 APAF1 APBB2 APCDD1 APCDD1L APEH APOA2 APOBEC3B APOBEC3C APOL1 APOL2 APOL4 AQP11 AQP2 ARAP1 ARF4 ARFGEF2 ARG1 ARHGAP35 ARHGAP42 ARHGEF16 ARHGEF3 ARHGEF7 ARID1A ARID1B ARL2 ARMC3 ARMC7 ARMC9 AS3MT ASAP1 ASB1 ASCL2 ASIC3 ASIP ASPNAT ATE1 ATF7 ATG3 ATG7 ATOH8 ATOSB ATP11A ATP1B1 ATP5F1D ATP6V0A4 ATP6V1E1 ATXN1 B2M B3GNT2 B3GNT7 B3GNT8 B4GALNT1 B4GALT4 BACH1 BAG5 BARHL2 BATF BCAS4 BCDIN3D BCL10 BCL11A BCL2L12 BCL2L13 BCL6 BCR BDH1 BEST1 BFSP1 BID BIN3 BMP1 BMP7 BOD1 BPGM BRAT1 BRCA1 BRD2 BRD7 BRD9 BRDT BRF2 BRME1 BSG BSND BUB1B C11orf21 C11orf24 C11orf58 C14orf180 C19orf53 C1QB C1QC C21orf58 C22orf23 C4orf36 C6orf52 C9 C9orf43 C9orf85 CA4 CA7 CABLES1 CACNA1C CACNA1H CACNA1S CACNA2D4 CACNG5 CADM4 CALD1 CALM2 CALML3 CALML4 CALN1 CALY CAMK1D CAMTA1 CAPN1 CAPN11 CAPN8 CAPS CARD14 CASZ1 CBFA2T3 CBR4 CBX1 CBX5 CC2D1A CCDC110 CCDC117 CCDC14 CCDC157 CCDC54 CCDC80 CCDC81 CCDC82 CCDC88C CCL2 CCL22 CCL24 CCL25 CCL26 CCN4 CCND2 CCNJL CCNK CCPG1 CCR7 CCT4 CD2 CD2BP2 CD34 CD3G CD47 CD9 CD93 CDC16 CDC42BPB CDC42EP4 CDK11A CDK15 CDK16 CDK5 CDK5R1 CEBPD CECR2 CELA2A CELSR1 CENPF CENPL CENPM CEP55 CEP57 CEP70 CEP85 CERS4 CERS6 CFAP107 CFAP92 CFD CGRRF1 CHAC1 CHD7 CHD8 CHID1 CHIT1 CHLSN CHMP4B CHN1 CHPF2 CHRAC1 CHRD CHRDL2 CHRNB3 CHRNB4 CHST1 CHSY1 CIB2 CIMIP2B CIRBP CITED2 CKLF CKLF-CMTM1 CLCN3 CLDN15 CLDN24 CLDN5 CLIC4 CLMP CLSTN3 CLUL1 CLXN CMAS CMIP CMTR2 CNP COA8 COG1 COL11A1 COL12A1 COL15A1 COL18A1 COL20A1 COL23A1 COL25A1 COL27A1 COL28A1 COL6A1 COL6A3 COMMD1 COMMD2 COPRS COPZ1 COTL1 COX19 COX4I2 CPEB4 CPNE6 CPSF4L CPSF7 CPT1C CPZ CRABP1 CRAT CREB3L2 CRIM1 CRNKL1 CRYAA CRYBA4 CRYBB1 CRYGN CSNK1D CSRNP1 CST7 CSTPP1 CTBP2 CTDP1 CTIF CTNNA1 CTNS CUL2 CUX1 CX3CL1 CXCL14 CXXC5 CYB561 CYBC1 CYCS CYP24A1 CYP26A1 CYP26C1 CYP2D6 CYP46A1 CYRIB CYTH1 CYYR1 DAAM1 DACT2 DAPK1 DBF4 DCAF11 DCAF15 DCLK2 DCTPP1 DCUN1D2 DDR1 DDX39A DDX51 DEFA5 DEGS2 DENND3 DENND4A DEPDC1B DHRS3 DHRS4 DHRS7 DHX16 DHX58 DIDO1 DIP2C DISP1 DKKL1 DLG5 DLL1 DLX3 DLX4 DLX5 DMAC2 DMAP1 DMBT1 DMBX1 DMRT3 DNA2 DNAAF4 DNAH14 DNAJC5 DNASE1 DNASE1L3 DNM1L DNMBP DOC2B DOCK4 DOCK7 DOCK8 DOLPP1 DPCD DPF3 DPM2 DPP3 DPP9 DSTN DUS3L DUSP1 DUSP12 DYNC1LI2 DYNC2I1 DYNLT5 EBF1 EBF2 ECM2 ECSCR EDNRA EEF1A2 EEF1D EEF2K EEPD1 EFCAB12 EFCC1 EFNA1 EFNA3 EFNA5 EGFR EGLN2 EGR3 EID3 EIF2B3 EIF4A3 EIF4EBP1 EIF5 ELF2 ELFN2 ELMOD3 ELN EMILIN2 EMILIN3 EML1 EML4 EMP2 EN2 ENAH ENDOV ENG ENGASE ENO4 ENOX1 EPB41L1 EPHB4 EPHX1 EPN3 EPPK1 EPS8L1 ERCC1 ERG ERGIC1 ERLIN1 ESRP1 ESRRB ETFBKMT ETS1 ETS2 ETV4 EXOC6 EXOC7 EXOSC2 EXT1 EXT2 EYA2 F3 F7 FABP6 FADD FAM107A FAM120AOS FAM120B FAM124A FAM131A FAM133B FAM163B FAM177B FAM185A FAM186B FAM20C FAM219A FAM220A FAM24A FAM43A FAM53B FAM76B FAN1 FANCC FANCI FARP1 FAXC FBLN1 FBN3 FBP2 FBRS FBRSL1 FBXL22 FCER1G FCGR3A FDPS FERD3L FGF1 FGF18 FGF8 FGFBP2 FGFR1 FGFR2 FGFR3 FGL1 FGR FKBP10 FKBP1A FKRP FLACC1 FLG FLI1 FLNB FLOT1 FLRT3 FMNL1 FMO3 FMOD FNDC1 FOLR1 FOS FOSB FOXC1 FOXC2 FOXD1 FOXD2 FOXE3 FOXF1 FOXF2 FOXL1 FOXN3 FOXO3 FOXP1 FOXRED1 FRMD1 FRMPD1 FRRS1L FSCN1 FSD1L FTH1 FTL FUBP3 FUOM FXYD1 FXYD5 FXYD7 FYN FZD2 FZD4 FZD8 GAA GALNT3 GALNT4 GAPT GAR1 GARNL3 GARRE1 GAS1 GAS6 GATA5 GCNT1 GDPD1 GET4 GFUS GGA1 GGCX GHRH GID8 GJA1 GJB6 GLI2 GLI3 GLYR1 GNA14 GNAS GNB4 GNG11 GNGT2 GOLGA4 GOLT1A GORASP1 GP5 GPC5 GPR135 GPR3 GPR84 GPRC5A GPRC5B GPRC5D GRAMD2A GRIK4 GRK5 GRPEL1 GSDME GSG1 GSG1L GSN GSTA4 GSX2 GTF2E2 GTF2H4 GZF1 H3-3B HAND2 HAP1 HAPLN3 HDAC11 HDAC4 HDHD5 HEBP1 HEG1 HERPUD1 HES1 HEY2 HEYL HIC1 HIF1A HINT3 HLA-DMA HLCS HMGA2 HMGB1 HMGN1 HNRNPA1 HNRNPH1 HNRNPK HOMER2 HORMAD2 HOXA1 HOXA2 HOXA3 HOXA4 HOXA5 HOXA7 HOXC4 HOXC5 HOXD4 HP1BP3 HPN HPS4 HPSE HS3ST6 HS6ST1 HSF2BP HSP90AA1 HSPB1 HSPB6 HTR3B HTRA1 HTRA4 HUNK ICAM4 ID1 ID2 IDH2 IDH3A IER5L IFFO2 IFNL1 IGF1R IGF2 IGFBP4 IGFBP5 IGFBP7 IGFBPL1 IGFL1 IKBIP IL17RD IL17REL IL6ST INF2 ING1 INHBA INPP5E INPP5K INTS1 INTS14 INTS7 IPO9 IQCE IQCK IQSEC1 IQSEC3 IRF1 IRF2BP2 IRF2BPL IRF9 IRGM IRX3 IRX5 ISCA2 ITGA3 ITGAL ITGB3BP ITGB6 ITIH2 ITIH5 JAK1 JARID2 JMJD7 JMJD7-PLA2G4B JPH3 JRKL JUP KANK1 KANK4 KATNB1 KAZALD1 KCNE1 KCNE2 KCNG1 KCNJ12 KCNJ16 KCNJ2 KCNJ5 KCNJ6 KCNK6 KCNMB2 KCTD13 KCTD15 KCTD2 KIAA0930 KIAA1671 KIF12 KIF1A KIF21A KIF26B KIF27 KIF3C KIRREL1 KISS1 KL KLC1 KLHL10 KLHL11 KLHL20 KLHL35 KLLN KMT5C KNDC1 KNOP1 KRCC1 KREMEN1 KRT12 KRT2 KRT37 KRT7 KRT83 KRT85 KRTAP5-4 L3MBTL1 L3MBTL4 LAPTM4A LARP6 LAT2 LAX1 LBX1 LCTL LDLRAD3 LDLRAD4 LEF1 LEPROT LFNG LGI4 LHX1 LHX5 LHX6 LIMCH1 LIME1 LIMS1 LIN54 LINGO1 LINGO3 LITAF LLPH LMAN2 LMNA LMO1 LMO2 LMX1B LOXL1 LPAR1 LPIN2 LRCH1 LRFN4 LRP4 LRRC10B LRRC15 LRRC27 LRRC49 LRRFIP1 LRRK1 LRRTM1 LRTM2 LSM14A LSM4 LSP1 LSS LTBP1 LTO1 LYPD6B LYRM2 LYVE1 LZTS1 MAB21L3 MAD1L1 MAFG MAG MAGEF1 MAML3 MAN2A1 MANBAL MAP1A MAP2K3 MAP2K5 MAPK8IP1 MAPRE1 MAPRE2 MARK2 MARK3 MAT2A MATN1 MB21D2 MBLAC2 MBNL2 MBP MCHR1 MCM10 MCM5 MEAK7 MECOM MELK MELTF MEOX1 MESP1 MESP2 METRNL METTL3 MEX3B MFGE8 MFNG MFSD6L MFSD8 MGAT1 MGAT3 MGP MGST2 MICAL3 MIDN MIOS MIOX MIS18A MKRN1 MLLT1 MLLT3 MLN MMP28 MN1 MND1 MNT MNX1 MORF4L1 MPPED1 MPV17L2 MRPL11 MRPS18A MRPS28 MRPS6 MRRF MRTFB MSI1 MSL1 MSX1 MTDH MTFMT MTHFD1L MTHFSD MTMR10 MTMR11 MTNAP1 MUC2 MUC5AC MUC5B MUC6 MVB12B MYBL1 MYC MYCN MYEOV MYH10 MYL11 MYL12A MYL12B MYO10 MYO1C MYOM1 N4BP2 NAA60 NAALADL1 NADK NAT10 NBEAL2 NBPF1 NCKAP1 NCKAP5L NCOA7 NCOR2 NDRG1 NDST1 NDUFB6 NDUFB8 NEDD4L NEFH NEK1 NEK9 NELFCD NES NEURL1B NEUROG3 NFATC2 NFE2 NFE2L1 NFE2L3 NFIA NFIC NFKBIA NFRKB NFYB NIBAN2 NINJ1 NIPA2 NIPAL4 NKD1 NKX6-2 NLRC5 NMNAT2 NNMT NOB1 NOC4L NODAL NOS2 NOTCH1 NOX4 NPAP1 NPBWR1 NPBWR2 NPC1L1 NPC2 NPY4R NQO2 NR1D1 NR2E1 NR2F1 NRARP NRBP2 NRF1 NRL NRTN NT5C2 NT5C3B NTAN1 NTMT1 NTN1 NUAK1 NUB1 NUMA1 NXN NXT1 ODC1 ODF4 OGN OLFM1 OLFM2 OLFM4 OLFML2A OPRK1 OR2A2 OR2K2 OR6B2 OR7C1 ORC1 OSR1 OSTM1 OTOG OTX1 OVCA2 P2RY2 PAK1 PALM2AKAP2 PAM16 PAPLN PARVB PARVG PATL2 PAWR PAX5 PAX7 PCBD1 PCBP3 PCDH8 PCK1 PCK2 PCNX4 PCP4 PCSK4 PDCL PDE1B PDE3A PDE4DIP PDF PDGFA PDGFRA PDGFRB PDHB PDSS2 PDZD9 PELI3 PER3 PEX10 PEX11G PGAP1 PGBDF PGM1 PHACTR3 PHF19 PHLDA1 PHLDB2 PHLPP1 PHYKPL PI16 PIANP PIERCE2 PIEZO1 PIEZO2 PIGL PIGV PIK3R3 PIM1 PITHD1 PITPNA PKD2L1 PKDREJ PKNOX2 PLA2G4B PLCG2 PLCH2 PLCXD2 PLEKHA2 PLEKHA7 PLG PLIN2 PLPP5 PLXNA2 PLXNB1 PLXNC1 PLXND1 PMEPA1 PMF1 PMF1-BGLAP PMPCB PNISR PNLIPRP1 PNOC PNPLA5 PNPO POC1B POC1B-GALNT4 PODNL1 POFUT2 POLD2 POLE3 POLG2 POLR1A POLR1E POLR2C POLR2F POLR2L POLR3A POLR3H POMGNT2 POR POU3F1 POU3F3 PPAN PPDPF PPIC PPIF PPP6R2 PPT1 PRAP1 PRDM11 PRDM12 PRDM16 PRDX3 PRELID3A PRELID3B PRELP PREP PRKAR1B PRKCA PRKCZ PRMT2 PROZ PRPF38A PRPF8 PRR12 PRR14 PRR22 PRR5 PRR5-ARHGAP8 PRRX1 PRRX2 PRSS16 PRSS50 PRTG PRXL2B PSD2 PSD3 PSMA6 PSMD7 PSMD8 PSME2 PSORS1C2 PSTPIP2 PTBP1 PTCD3 PTEN PTGES PTGIR PTGS1 PTOV1 PTPA PTPRH PTPRJ PTPRZ1 PTX3 PURG PWWP2B PXDC1 PXK PYCR3 PYGM PYM1 QRFP QRICH2 QRSL1 RAB11FIP1 RAB11FIP2 RAB20 RAB25 RAB31 RAB36 RAB3A RAB3IL1 RAB4B RAB8B RAC1 RAC2 RAD18 RAD9B RAET1E RAI14 RALGPS2 RAMAC RAN RAP2A RAPGEF2 RAPGEF3 RASA3 RASD2 RASGRP3 RASL10B RASL11B RASSF3 RASSF8 RBFA RBFOX2 RBM12B RBM15B RBM18 RBM22 RBM4B RBMS2 RBMXL2 RBP5 RBPMS2 RCN3 RCOR1 RDH13 REEP6 RELT REN RETSAT RFC2 RFESD RFLNB RFTN1 RGMA RGR RGS14 RGS16 RHBDL3 RHBG RHEB RHOB RHOD RHOH RHOU RILP RIOK3 RIPK4 RMI1 RNASEH2B RNF113B RNF130 RNF31 ROR2 RP1L1 RPE65 RPH3AL RPL13 RPL26L1 RPL29 RPL36 RPS10 RPS10-NUDT3 RPS13 RPS24 RPS27L RPTOR RRAS RRP12 RRP1B RSPO2 RSPO3 RTN4IP1 RTN4R RUBCNL RUFY1 RUFY4 RUSC1 RWDD4 RXRA RYBP S100A11 S100P S1PR3 SAC3D1 SACK1E SACK1G SACS SALL2 SALL4 SAMD4A SARDH SAXO4 SBF2 SCARF1 SCARF2 SCOC SCRIB SCUBE3 SDC1 SDC3 SDCBP2 SDHC SEC31B SEL1L3 SELENON SEMA3A SEMA3D SEPHS2 SEPTIN1 SERINC5 SERP2 SERPINB1 SERPINB6 SERPINF1 SERPINF2 SERTAD4 SETD3 SETMAR SF3A3 SF3B4 SFRP1 SFRP4 SFSWAP SGSM2 SH2B2 SH2D1B SH2D3C SH3BP2 SH3PXD2A SH3PXD2B SH3RF3 SH3TC1 SHISA4 SHISA5 SHISAL1 SHPK SIAH1 SIGLEC1 SIK1 SIK3 SIRAL1 SIRAL2 SIRT7 SIX1 SIX3 SIX4 SKA3 SKAP2 SKI SKIC8 SLC10A6 SLC12A4 SLC12A9 SLC13A3 SLC16A11 SLC16A13 SLC16A5 SLC16A8 SLC19A1 SLC1A5 SLC22A31 SLC24A1 SLC25A13 SLC25A26 SLC25A40 SLC25A42 SLC25A44 SLC26A6 SLC29A2 SLC2A4RG SLC32A1 SLC35A5 SLC35B1 SLC35B3 SLC38A9 SLC45A1 SLC4A2 SLC5A12 SLC5A3 SLC66A2 SLC67A1 SLC6A18 SLC6A19 SLC75A1 SLC8B1 SLC9C1 SLCO2A1 SLCO4A1 SLIT1 SLX4 SMAD2 SMAD3 SMAD6 SMAP2 SMARCD3 SMC1B SMG5 SMIM11 SMIM12 SMIM14 SMIM2 SMIM20 SMOC2 SMYD4 SNAI1 SNAPC1 SNAPC4 SNPH SNRNP40 SNRPB SNTB1 SNTB2 SNUPN SNX11 SNX15 SNX2 SNX9 SOCS2 SOCS7 SORBS1 SOWAHB SOWAHC SOX1 SOX11 SOX2 SOX21 SOX4 SOX8 SPACA4 SPART SPATA22 SPATA24 SPATA32 SPECC1 SPINK4 SPMIP3 SPRR1A SPRYD7 SPSB1 SPTBN5 SRBD1 SRC SRRD SRXN1 SSBP2 ST14 ST8SIA2 STARD10 STAT6 STC1 STING1 STIP1 STK32C STOX1 STOX2 STRN4 STX11 STX18 SUFU SULF1 SULF2 SUMO2 SUN1 SUPT16H SUV39H2 SYMPK SYN3 SYS1 SYT12 SYT14 SYT15 SYT8 SYTL1 TACO1 TAF11 TAF1L TAMM41 TANC1 TANC2 TAPT1 TBATA TBC1D10A TBC1D10B TBC1D14 TBC1D17 TBC1D23 TBC1D9 TBCA TBX1 TCAP TCERG1L TCP11 TDRD3 TDRD7 TEAD1 TEAD2 TEAD4 TENM3 TENT5B TEX2 TFAP2C TFEC TGM3 THBD THBS1 THBS2 THG1L THOC1 THPO TIAM1 TIGD5 TIMM10 TIMM22 TK2 TLCD3A TLE3 TLN2 TLX3 TM6SF1 TMCC1 TMEM121B TMEM150B TMEM171 TMEM200C TMEM213 TMEM218 TMEM222 TMEM248 TMEM250 TMEM255B TMEM270 TMEM45B TMEM63C TMEM79 TMEM86B TMEM89 TMPRSS6 TMPRSS7 TMSB10 TNFAIP2 TNFRSF1A TNIP2 TNNI2 TNPO1 TNS4 TOB1 TOM1L2 TOMM40L TOMM7 TOR1B TP53AIP1 TP53BP1 TPD52L2 TPRG1L TRAF3 TRAF3IP2 TRAM2 TRAP1 TRAPPC10 TRAPPC11 TRAPPC3L TRDMT1 TRIM4 TRIM41 TRIM46 TRIM69 TRIM71 TRIO TRIP13 TRNP1 TSC22D2 TSKS TSKU TSPAN11 TSPAN18 TSPAN3 TSPAN32 TSPAN4 TSPAN9 TSR1 TSSK4 TTC21A TTC23L TTC34 TTC38 TTLL11 TUBA4A TULP1 TWIST1 TXNL4A TYMS TYW5 UBE2D2 UBE2H UBE2J1 UBE2U UBL3 UBL7 UCHL1 UCKL1 UMOD UNC80 UNK UPK3A UQCRC1 USP1 USP11 USP22 USP43 USP46 UTS2R UVSSA VAMP8 VARS2 VCF1 VCL VEGFA VENTX VEZF1 VIM VIPR2 VPS29 VPS45 VPS53 VSIG10L VSIG2 VSTM2L VSX1 VWA2 VWA3A VWA8 VWF WASF2 WDR81 WDR86 WDTC1 WFDC1 WFDC8 WLS WNT10A WNT4 WNT5A WNT6 WNT7A WNT7B WNT9A WRN WSB1 WSCD1 WWTR1 XPNPEP3 YAE1 YTHDC2 YWHAZ YY1 ZBED3 ZBP1 ZBTB10 ZBTB14 ZBTB39 ZC2HC1C ZC3H18 ZC3HAV1L ZCCHC24 ZDHHC11 ZDHHC18 ZFHX3 ZFP2 ZFP36L1 ZFP36L2 ZFP37 ZIC1 ZIC2 ZIC5 ZMIZ1 ZMYND8 ZNF100 ZNF135 ZNF180 ZNF184 ZNF217 ZNF221 ZNF222 ZNF223 ZNF235 ZNF263 ZNF277 ZNF318 ZNF329 ZNF365 ZNF398 ZNF418 ZNF423 ZNF425 ZNF433 ZNF44 ZNF442 ZNF443 ZNF469 ZNF48 ZNF485 ZNF518B ZNF521 ZNF530 ZNF532 ZNF536 ZNF561 ZNF589 ZNF597 ZNF623 ZNF625 ZNF626 ZNF688 ZNF703 ZNF710 ZNF74 ZNF747 ZNF750 ZNF76 ZNF768 ZNF771 ZNF784 ZNF839 ZSCAN2 ZSCAN21
